Source: Rummagene, which extracts columns of genes from supplementary tables. Genes are given as human symbols even where the study used another organism, and not in the table's order.

Genes (56): AFF2 AGTR2 APAF1 ARID1B ATR BRAF BRCA1 BRCA2 CASP8 CBFB CCND3 CDH1 CDKN1B CLEC19A COL12A1 CTCF DDR2 DNAH3 DNAH5 FAM47C FOXA1 GPS2 IDH1 IGF1 KMT2C LAMA4 LAMB3 LDLRAP1 MAP3K1 MAP3K12 MAP4K3 MAP4K4 MAPK15 MAPK3 MYH9 MYO3A NF1 OR2L2 OR6A2 PIK3R1 PIWIL1 PTPN22 PTPRD RPS6KB1 RUNX1 SETD2 SF3B1 SMARCD1 SRPRA STK11 STMN2 TBX3 THBS1 TP53 USH2A ZFP36L1
Column: pone.0155840.s002.docx-0-Genes_mutated_in_breast_cancer
Caption: 17. Thus, more than 99% of the known genetic alterations in HRPBC were assessed (**S1 Table**)  Genes interrogated in the CNIO-BR-004 study.A custom panel covering the coding DNA sequence of the 106 genes that are known to be altered in at least 1% of the HRPBC cases was designed with SureSelect technology. Copy number alterations (CNAs) were studied by comparative genomic hybridization (CGH) using a Human Whole Genome 8x60k oligonucleotide array-CGH (Agilent Technologies), to query the 101 regions gained or lost (CNAs) in at least 1% of HRPBC cases.(DOCX)  Click here for additional data file

Genes (47): AKT1 AKT2 ARID1A ARID2 ARID3B ARID4B ASXL1 ATM CAMK1D CCND1 CCNE1 CDK2 CDK3 CDK4 CSF1R DDR1 EMSY EPHA7 ERBB2 FOXO3 GATA3 KDM5B KDM5C KDM6A KIT KMT2C KMT2E KRAS MAP2K3 MAP2K4 MAP3K4 MDM2 MDM4 MET MTAP MYB MYC NCOR1 PDGFRA PI4KB PIK3CA PPP2R2A PRKN PTEN RB1 RPS6KB1 SMAD4
Column: pone.0155840.s002.docx-0-Genes_mutated_and_or_experiencing_CNAs_in_breast_cancer

Genes (45): ADRA1A ALG8 AQP11 BNIP3L CCND1 CDCA2 CDK6 CDKN2A CDKN2AIP CDKN2B DNAH9 DPYSL2 EBF2 EGFR ERBB3 ERBB4 FGFR1 FGFR2 FGFR3 FOXM1 FOXO1 FOXO4 GAB2 GNRH1 IGF1R INPP4B INTS4 KCTD14 KCTD21 KCTD9 KRAS NDUFC2 NEMF PAK1 PNMA2 RSF1 SEPHS1 STMN4 THRSP TRIM35 USP35 ZMIZ1 ZNF18 ZNF217 ZNF703
Column: pone.0155840.s002.docx-0-Genes_experiencing_CNAS_in_breast_cancer

Genes (106): AFF2 AGTR2 AKT1 AKT2 APAF1 ARID1A ARID1B ARID2 ARID3B ARID4B ASXL1 ATM ATR BRAF BRCA1 BRCA2 CAMK1D CASP8 CBFB CCND1 CCND3 CCNE1 CDC25A CDC25B CDC25C CDH1 CDK2 CDK3 CDK4 CDKN1B COL12A1 CSF1R CTCF DDR1 DDR2 DNAH3 DNAH5 EPHA7 ERBB2 FAM47C FOXA1 FOXO3 GATA3 GPS2 IDH1 IGF1 KDM5B KDM5C KDM6A KIT KMT2B KMT2C KMT2D KMT2E KRAS LAMA4 LAMB3 LDLRAP1 MAP2K3 MAP2K4 MAP3K1 MAP3K12 MAP3K4 MAP4K3 MAP4K4 MAPK15 MAPK3 MDM2 MDM4 MET MTAP MYB MYC MYH9 MYO3A NCOR1 NF1 OR2L2 OR6A2 PDGFRA PI4KB PIK3CA PIK3R1 PIWIL1 PPP2R2A PRKN PTEN PTPN22 PTPRD RASGRF1 RASGRP2 RB1 RPS6KB1 RUNX1 SETD2 SF3B1 SMAD4 SMARCD1 SRPRA STK11 STMN2 TBX3 THBS1 TP53 USH2A ZFP36L1
Column: pone.0155840.s004.xlsx-Number_of_novel_changes_in_mets-Gene_symbol
Caption: variants differed between the metastatic and primary lesions in each pair is shown in **S3 Table**  Variants differed between the metastatic and primary lesions in each pair.List of the 1071 variants showing whether differed or not between the metastatic and primary lesions in each pair.(XLSX)  Click here for additional data file

Genes (20): ARID1B CDH1 CSF1R DNAH5 EPHA7 FOXO4 GATA3 KDM5C KDM6A KMT2C KMT2D LAMA4 LAMB3 MYB MYC MYO3A NCOR1 PIK3CA PTEN TP53
Column: pone.0155840.s005.docx-0-Gene
Caption: the presence of alterations in the tested genes and disease relapse is included in **S4 Table**  Fisher's exact test by gene (association with relapse).To test whether there was an association between the presence of alterations in the tested genes and disease relapse, we have computed all the Fisher's exact test P-values for Table 3.(DOCX)  Click here for additional data file

Paper: PMC4873174
